Paper: PMC11352534
Gene lists read by software from the paper's tables and supplementary files (Rummagene). Names were converted to human gene symbols, whatever the organism studied; row order is not kept.

Column: curroncol-31-00350.nxml-Table_1-Molecule
Genes (8): TTF1 GATA3 ALK RET CD274 BRAF ROS1 EGFR
